Paper: PMC6431612
Source: Rummagene, which extracts columns of genes from supplementary tables. Genes are given as human symbols even where the study used another organism, and not in the table's order.

Column: Table_3.xlsx-PBMC_Upstream_UpReg_Pt-Upstream_Regulator
Caption: exemplified by MX1, TREX1, IFIH1, IRF7, IRF9, and STAT1 (Figures 4C–E, Figure S7B, and **Table S3**)  Upstream pathway terms enriched in the HOIP deficient patient's PBMCs  Click here for additional data file
Genes (1795): A2M, A4GALT, ABCA1, ABCB4, ABCC8, ABCG1, ABL1, ACAN, ACAT2, ACBD3, ACE2, ACKR1, ACKR2, ACOD1, ACSL1, ACSL4, ACSL5, ACTA2, ACTL6A, ACTN4, ACVRL1, ADA, ADAM15, ADAM17, ADAMTS12, ADCYAP1, ADGRF5, ADIPOQ, ADM, ADORA2A, ADORA2B, ADORA3, ADRB2, ADRB3, AFAP1L2, AGER, AGT, AHI1, AHR, AHSG, AIM2, AIMP1, AKAP10, AKAP8, AKIRIN2, AKT1, ALB, ALDH1A2, ALDH1L1, ALK, ALKBH5, ALOX15, ALOX5, AMBP, AMH, AMHR2, ANGPT1, ANGPT2, ANGPTL2, ANKRD17, ANKRD42, ANPEP, ANXA1, ANXA13, ANXA2, ANXA5, AP2M1, APC, APCS, APEX1, APLN, APOA1, APOA4, APOB, APOBEC1, APOC2, APOE, APP, AQP4, AR, AREG, ARF6, ARHGAP21, ARHGDIG, ARHGEF2, ARID3B, ARID5A, ARL5B, ARNT, ARNT2, ARRB1, ARRB2, ASB9, ASCC1, ASGR2, ATF1, ATF2, ATF3, ATF4, ATG16L1, ATG7, ATM, ATP1B3, ATP6V0A2, ATP8A2, ATR, AXL, AZI2, AZU1, B2M, B3GNT2, B4GALT1, BACH2, BAG1, BAG4, BAK1, BANF1, BBS12, BCKDHA, BCL10, BCL11A, BCL11B, BCL2, BCL2L1, BCL2L11, BCL2L14, BCL3, BCL6, BCOR, BCR, BDKRB1, BDKRB2, BECN1, BGN, BID, BIRC2, BIRC3, BIRC5, BMP15, BMP6, BMP7, BNIP3L, BPI, BPIFA1, BRAF, BRCA1, BRD2, BRD3, BRD4, BSCL2, BST2, BTC, BTG2, BTK, BTLA, BTN2A2, BTNL2, BTRC, BUD23, C1QA, C1QTNF1, C1QTNF12, C1QTNF6, C3, C3AR1, C5, C5AR1, C5AR2, C6, C7, C9, CA4, CACNA1A, CACNA1C, CACTIN, CALCA, CALR, CAMK4, CAMP, CARD11, CARD9, CARM1, CASP1, CASP10, CASP4, CASP8, CAT, CATSPER1, CAV1, CAV2, CAV3, CAVIN1, CBFB, CBL, CBX1, CBX3, CBX5, CBX7, CCDC22, CCL11, CCL15, CCL19, CCL2, CCL21, CCL22, CCL3, CCL3L3, CCL4, CCL5, CCL7, CCN1, CCN2, CCND1, CCNT1, CCR1, CCR2, CCR4, CCR5, CCR6, CD14, CD163, CD180, CD19, CD2, CD200, CD200R1, CD209, CD22, CD24, CD244, CD274, CD276, CD28, CD300C, CD300E, CD300LD, CD300LF, CD33, CD34, CD36, CD38, CD3E, CD4, CD40, CD40LG, CD44, CD47, CD5, CD6, CD69, CD70, CD80, CD81, CD82, CD83, CD86, CD8A, CD8B, CD9, CDC45, CDC73, CDCA2, CDH1, CDK5R1, CDK9, CDKN1A, CDKN2A, CDKN2C, CEACAM1, CEBPA, CEBPB, CEBPD, CEBPE, CEBPG, CES1, CFB, CFH, CFLAR, CFTR, CGA, CGAS, CHADL, CHD4, CHI3L1, CHRNA1, CHRNA7, CHUK, CIDEC, CIITA, CIP2A, CITED2, CITED4, CKAP4, CKS1B, CLCN5, CLDN7, CLEC10A, CLEC11A, CLEC1B, CLEC4D, CLEC4E, CLEC4M, CLEC6A, CLEC7A, CLIC4, CLK1, CLK4, CLOCK, CLU, CMA1, CNOT7, CNR1, CNR2, CNTF, CNTFR, COCH, COL17A1, COL18A1, COL1A1, COL2A1, COL4A2, COL4A3, COMMD1, COP1, COPS5, COQ7, CORT, CPB2, CR1L, CR2, CRADD, CREB1, CREBBP, CREM, CRH, CRIP2, CRLF2, CRP, CRY1, CRY2, CSF1, CSF1R, CSF2, CSF2RB, CSF3, CSGALNACT1, CSK, CST5, CSTB, CTBP1, CTCF, CTLA4, CTNNB1, CTR9, CTSB, CTSC, CTSD, CTSE, CTSG, CTSK, CTSS, CTSZ, CX3CL1, CX3CR1, CXCL1, CXCL10, CXCL12, CXCL16, CXCL2, CXCL3, CXCL6, CXCL8, CXCR2, CXCR3, CXCR4, CYBA, CYBB, CYFIP2, CYLD, CYP27B1, CYP2C8, CYP2E1, CYP2J2, CYP4F2, CYP7A1, CYSLTR2, DAG1, DAGLA, DAPK1, DCN, DDIT3, DDR1, DDT, DEPTOR, DGAT2, DGKH, DGKZ, DHCR7, DHX15, DHX9, DIAPH1, DICER1, DKK1, DLC1, DLG1, DLX3, DMD, DMP1, DNAH8, DNASE2, DNMT1, DNMT3A, DNMT3B, DOCK8, DOK2, DPH5, DPP4, DROSHA, DTNB, DUSP1, DUSP10, DUSP14, DVL1, DYSF, E2F1, E2F3, EAF2, EBF1, EBI3, ECSIT, EDN1, EDN2, EDNRA, EED, EGF, EGFR, EGLN1, EGLN2, EGR1, EGR2, EHF, EHMT2, EIF2AK1, EIF2AK2, EIF2AK3, EIF2AK4, EIF3E, EIF4E, ELANE, ELAVL1, ELF1, ELF3, ELF4, ELK1, ELMO1, ELN, EMP2, EN2, ENG, ENO1, ENPP2, ENTPD1, EP300, EPAS1, EPHX2, EPO, EPOR, ERBB2, ERBB3, ERBB4, ERC1, EREG, ERG, ERMN, ERN1, ERO1A, ERRFI1, ERVW-1, ESR1, ESR2, ESX1, ETS1, ETS2, ETV4, EZH1, EZH2, EZR, F10, F12, F13A1, F2, F2R, F2RL1, F3, F7, FABP4, FABP5, FADD, FAM3B, FANCA, FANCC, FAS, FASLG, FASN, FAT1, FAU, FBN1, FBXO32, FBXO42, FBXW7, FCAR, FCER1A, FCER1G, FCER2, FCGR1A, FCGR2A, FCGR2B, FCN1, FFAR3, FGA, FGF1, FGF19, FGF2, FGF6, FGF7, FGFR1, FGFR2, FGFR3, FGG, FHL2, FKBP4, FLI1, FLII, FLT3, FLT3LG, FLT4, FN1, FNDC3B, FOS, FOSB, FOSL1, FOSL2, FOXC1, FOXL2, FOXM1, FOXN2, FOXO1, FOXO3, FOXO4, FOXP3, FPR2, FSHB, FSTL1, FYN, FZD8, FZD9, G0S2, GAB2, GADD45A, GALP, GAPDH, GAS6, GAST, GATA1, GATA2, GATA3, GATA4, GBA1, GCA, GCG, GCH1, GDF15, GDF2, GDF9, GFI1, GFI1B, GH1, GHR, GHRL, GHSR, GIPR, GJA1, GJC1, GLI1, GLI2, GLIPR1, GLIS2, GLP1R, GLRX, GMFG, GMNN, GNA13, GNA14, GNA15, GNAI1, GNAI2, GNAI3, GNAQ, GNB1, GNB2, GNLY, GPNMB, GPR17, GPR18, GPR32, GPR68, GPR84, GPS2, GPSM3, GPX1, GRAMD4, GREM1, GRID2, GRM5, GRN, GSK3A, GSK3B, GSTT1, GTF2H4, GZMB, HABP2, HADHA, HAMP, HAVCR2, HBB, HCAR2, HDAC1, HDAC11, HDAC2, HDAC3, HDAC4, HDAC6, HDAC7, HDC, HGF, HIC1, HIF1A, HIF3A, HIPK2, HIRA, HLA-B, HLA-C, HMGA1, HMGB1, HMOX1, HNF1A, HNF4A, HNRNPA0, HNRNPA1, HNRNPA2B1, HNRNPC, HNRNPD, HNRNPK, HNRNPU, HOOK3, HOXA10, HOXA7, HOXA9, HOXB9, HOXD3, HPSE, HRAS, HRG, HRH1, HRH2, HS6ST1, HS6ST2, HSD11B1, HSF1, HSF2, HSP90AA1, HSP90B1, HSPA5, HSPA8, HSPB1, HSPB2, HSPB3, HSPB6, HSPB8, HSPD1, HSPG2, HTR7, HTT, HUNK, HYAL1, HYOU1, ICAM1, ICOS, ID1, ID2, ID3, IDO1, IFI16, IFI6, IFIH1, IFIT2, IFNA10, IFNA14, IFNA16, IFNA17, IFNA2, IFNA21, IFNA4, IFNA5, IFNA6, IFNA7, IFNA8, IFNAR1, IFNAR2, IFNB1, IFNE, IFNG, IFNGR1, IFNK, IFNL1, IFNL3, IFNL4, IFNLR1, IFNW1, IGF1, IGF1R, IGF2, IGF2BP1, IGFBP3, IGFBP5, IGFBP7, IKBKB, IKBKE, IKBKG, IKZF1, IKZF3, IL10, IL10RA, IL10RB, IL11, IL11RA, IL12A, IL12B, IL12RB1, IL12RB2, IL13, IL15, IL15RA, IL17A, IL17B, IL17C, IL17D, IL17F, IL17RA, IL18, IL18BP, IL18R1, IL18RAP, IL19, IL1A, IL1B, IL1R1, IL1R2, IL1RAP, IL1RAPL1, IL1RN, IL2, IL20RA, IL21, IL22, IL23A, IL24, IL25, IL26, IL27, IL27RA, IL2RA, IL2RB, IL2RG, IL3, IL31, IL31RA, IL32, IL33, IL33R, IL36A, IL36B, IL36G, IL36R, IL36RN, IL37, IL4, IL4I1, IL4R, IL5, IL6, IL6R, IL6ST, IL7, IL7R, IL9, IL9R, ILK, INAVA, INHA, INHBA, INPP5D, INS, INSIG1, INSIG2, INSR, IRAK1, IRAK1BP1, IRAK2, IRAK3, IRAK4, IRF1, IRF2, IRF3, IRF4, IRF5, IRF6, IRF7, IRF8, IRF9, IRS1, IRS2, ISG15, ITCH, ITGA1, ITGA4, ITGA5, ITGAL, ITGAM, ITGAV, ITGAX, ITGB1, ITGB2, ITGB3, ITGB4, ITIH1, ITK, ITSN2, IVNS1ABP, JAG1, JAG2, JAK1, JAK2, JAK3, JMJD6, JUN, JUNB, JUND, JUP, KAT2B, KCNA3, KCNK2, KDM1A, KDM5B, KDM6B, KDR, KEAP1, KHK, KHSRP, KIF1B, KIT, KITLG, KLF1, KLF11, KLF13, KLF2, KLF3, KLF4, KLF6, KLHL21, KLK4, KLK5, KLK8, KLRB1, KNG1, KRAS, KRT17, KSR1, KSR2, LAIR1, LAMA5, LAT, LAT2, LAX1, LBP, LCN2, LDLR, LECT2, LEF1, LEP, LEPR, LGALS1, LGALS3, LGALS3BP, LGALS4, LGALS9, LGR4, LIF, LILRA2, LILRA3, LILRA4, LILRB1, LILRB3, LILRB4, LIMS1, LIN9, LIPE, LIPG, LITAF, LMAN1, LMNA, LPA, LPAR1, LPAR2, LPAR3, LPIN1, LPIN2, LPL, LRP1, LRP6, LRP8, LRPAP1, LRRC26, LRRC4C, LSP1, LSS, LTA, LTB, LTB4R, LTBP4, LTBR, LTF, LUM, LY6E, LY75, LY96, LYN, MACROH2A1, MAD1L1, MAF, MAFB, MAFK, MAGED1, MALT1, MAML1, MAP2K1, MAP2K2, MAP2K3, MAP2K4, MAP2K5, MAP2K6, MAP2K7, MAP3K1, MAP3K14, MAP3K2, MAP3K3, MAP3K5, MAP3K7, MAP3K8, MAP4K4, MAPK1, MAPK10, MAPK11, MAPK12, MAPK13, MAPK14, MAPK3, MAPK7, MAPK8, MAPK9, MAPKAP1, MAPKAPK2, MARCKS, MARCO, MARK2, MAST2, MAVS, MAX, MAZ, MB, MBD2, MBP, MBTD1, MBTPS1, MDGA2, MECOM, MECP2, MED1, MEFV, MEOX2, MEP1A, MERTK, MET, MFAP2, MFSD2A, MGLL, MIA, MIF, MITF, MKNK1, MKNK2, MLLT3, MLST8, MLX, MMD, MMP12, MMP13, MMP14, MMP2, MMP8, MMP9, MNT, MOG, MOS, MPL, MRC1, MRGPRX2, MRTFA, MRTFB, MSC, MSN, MSR1, MST1, MST1R, MT-ND2, MTA1, MTA2, MTA3, MTBP, MTOR, MTPN, MTTP, MUC1, MUC2, MVP, MYB, MYBL2, MYC, MYCBP, MYD88, MYOC, NAA30, NAAA, NAB2, NAMPT, NBEAL2, NCF2, NCF4, NCKAP1L, NCOA2, NCOR2, NCR1, NCR2, NCR3, NDFIP1, NDN, NDRG1, NEK7, NEUROG1, NFATC1, NFATC2, NFATC3, NFE2, NFE2L2, NFIL3, NFKB1, NFKB2, NFKBIA, NFKBIB, NFKBID, NFKBIE, NFKBIL1, NFKBIZ, NGF, NGFR, NKX2-3, NLRC3, NLRC4, NLRC5, NLRP12, NLRP3, NLRX1, NME1, NOD1, NOD2, NODAL, NOG, NOL3, NONO, NOS1, NOS2, NOS3, NOTCH1, NOTCH2, NOTCH3, NOX1, NOX4, NOX5, NPC1, NPC2, NPLOC4, NPM1, NPPA, NPPB, NPSR1, NPY5R, NR1H2, NR1H3, NR3C1, NR3C2, NR4A1, NR4A2, NR4A3, NRAS, NRG1, NRIP1, NRP1, NSD2, NSMCE3, NT5E, NTHL1, NTN1, NTRK2, NUCB2, NUCLEOLIN, NUMB, NUPR1, OCRL, OGA, OGG1, OLFM4, OLR1, OR10J5, ORC2, ORM1, ORMDL3, OSBP, OSBPL8, OSCAR, OSM, OSMR, P2RX7, P2RY1, P2RY2, P2RY6, PADI2, PAEP, PAF1, PARD3, PARG, PARK7, PARP1, PARP14, PARP9, PAX3, PAX5, PBX1, PBX2, PCBP2, PCSK1, PCSK9, PDCD1, PDCD4, PDCD5, PDE3B, PDE4B, PDE4D, PDE5A, PDGFB, PDGFRA, PDK2, PDK4, PDLIM2, PDPK1, PDX1, PECAM1, PELI1, PELI2, PELI3, PENK, PEX19, PF4, PFKFB3, PFKP, PGF, PGR, PHB1, PHB2, PHLDA1, PHLPP1, PI3, PI4K2A, PIAS1, PIAS4, PIGR, PIK3CD, PIK3CG, PIK3R1, PIK3R2, PILRA, PILRB, PIM1, PIM2, PIM3, PIN1, PIP5K1B, PKD1, PKM, PLA2G10, PLA2G2A, PLA2G2D, PLA2G4A, PLAA, PLAAT4, PLAT, PLAU, PLAUR, PLCB3, PLCE1, PLCG2, PLG, PLK2, PLK4, PLP1, PLSCR1, PLTP, PML, PNPT1, POLR2A, POMC, PON1, POPDC2, POR, POU2AF1, POU2F1, POU2F2, POU5F1, PPARA, PPARD, PPARG, PPARGC1A, PPIF, PPIP5K1, PPP1CA, PPP1CC, PPP1R14B, PPP1R3A, PPP1R3G, PPP2CA, PPP2R3A, PPP2R5C, PPRC1, PPT1, PRC1, PRDM1, PRDM2, PRDM5, PRDX1, PRDX2, PRF1, PRG3, PRKAA1, PRKAA2, PRKACA, PRKACB, PRKCA, PRKCB, PRKCD, PRKCE, PRKCI, PRKCQ, PRKCZ, PRKD1, PRKD2, PRKDC, PRKG1, PRL, PRLH, PRMT1, PRMT2, PRNP, PROC, PROCR, PROK1, PROK2, PROS1, PRR13, PRSS8, PRTN3, PSEN1, PSEN2, PSMB10, PSMB4, PSMB7, PSMD10, PSMD8, PSME3, PTAFR, PTBP1, PTEN, PTGDR, PTGER1, PTGER2, PTGER4, PTGES, PTGES2, PTGES3, PTGS2, PTHLH, PTK2, PTK2B, PTMA, PTPN1, PTPN12, PTPN22, PTPN6, PTPRC, PTPRE, PTPRJ, PTX3, PYCARD, RAB10, RAB11A, RAB7B, RAC1, RAC2, RAD21, RAE1, RAF1, RAG2, RAMAC, RAP1B, RAPGEF1, RAPSN, RARA, RARB, RARG, RARRES2, RASGRF2, RASGRP4, RASSF1, RBBP4, RBCK1, RBL1, RBL2, RBM5, RBMS1, RBPJ, RC3H1, RCAN1, RCOR1, RECQL, RECQL4, REL, RELA, RELB, REN, RET, RETN, REV1, RFX5, RGS1, RGS10, RGS2, RHOA, RHOB, RHOJ, RICTOR, RIDA, RIGI, RIPK1, RIPK2, RIPK3, RNASE1, RNASE2, RNASEH2A, RNASEH2B, RNASEL, RNF122, RNF41, RORA, RORC, RPL21, RPS14, RPS20, RPS3, RPS6KA4, RPS6KA5, RPSA, RPTOR, RRM2, RSPO3, RUBCN, RUNX1, RUNX3, RXRA, RXRB, RYK, S100A10, S100A4, S100A6, S100A7, S100A8, S100A9, S100B, S1PR1, S1PR2, SAA1, SAFB, SAMHD1, SAMSN1, SASH1, SATB1, SAV1, SBDS, SCAP, SCARB1, SCARB2, SCD, SCGB1A1, SCIMP, SELE, SELENOS, SELL, SELP, SELPLG, SEMA4D, SENP6, SERPINA1, SERPINA3, SERPINA4, SERPINC1, SERPIND1, SERPINE1, SERPINE2, SERPINF1, SERPING1, SFRP5, SFTPA1, SFTPD, SGK1, SGMS1, SGPP1, SGPP2, SHARPIN, SIGIRR, SIGLEC1, SIGLEC7, SIGLEC9, SIN3A, SIRPA, SIRT1, SIRT2, SIRT3, SIRT4, SIRT6, SLAMF1, SLAMF6, SLC15A4, SLC16A3, SLC25A10, SLC25A4, SLC29A1, SLC2A4, SLC3A2, SLC40A1, SLC5A5, SLC7A11, SLC9A3, SMAD1, SMAD2, SMAD3, SMAD4, SMAD7, SMARCA1, SMARCA4, SMARCB1, SMARCC1, SMC3, SMO, SMPD1, SMPD2, SMURF2, SNAI1, SNAI2, SNAP91, SNCA, SND1, SNRPD1, SNTB1, SOAT1, SOCS1, SOCS3, SOCS5, SOCS6, SOD1, SOD2, SOS2, SOX1, SOX11, SOX3, SOX6, SP1, SP3, SP7, SPDEF, SPHK1, SPHK2, SPI1, SPON2, SPP1, SPRY2, SPTLC2, SQSTM1, SRA1, SRC, SREBF1, SREBF2, SRF, SRSF6, SSBP2, SSBP3, STAB1, STAP2, STARD3, STAT1, STAT2, STAT3, STAT4, STAT5A, STAT5B, STAT6, STC1, STIM1, STING1, STK11, STK3, STK35, STK38, STK4, STK40, STX11, STX12, SULT1E1, SULT2B1, SUMO2, SUMO3, SUV39H1, SYK, SYT11, SYVN1, TAB1, TAC1, TAC4, TACR1, TADA2B, TAF4, TAF4B, TANK, TBC1D23, TBK1, TBL1X, TBL1XR1, TBP, TBX21, TBX5, TBXA2R, TCF12, TCF3, TCF4, TCFL5, TCL1A, TDO2, TEK, TERF2, TERF2IP, TERT, TET2, TF, TFAP2A, TFAP2B, TFAP2C, TFAP2D, TFEC, TFF1, TFRC, TGFA, TGFB1, TGFB2, TGFB3, TGFBR2, TGIF1, TGM2, THBD, THBS1, THEM4, THPO, THRB, TIA1, TICAM1, TICAM2, TIMP1, TIMP3, TIPE2, TIRAP, TLR1, TLR10, TLR2, TLR3, TLR4, TLR5, TLR6, TLR7, TLR8, TLR9, TMEM139, TMEM9B, TMSB4X, TNC, TNF, TNFAIP2, TNFAIP3, TNFAIP8, TNFRSF10A, TNFRSF10B, TNFRSF12A, TNFRSF13C, TNFRSF14, TNFRSF18, TNFRSF1A, TNFRSF1B, TNFRSF21, TNFRSF25, TNFRSF4, TNFRSF6B, TNFRSF8, TNFRSF9, TNFSF10, TNFSF11, TNFSF12, TNFSF13B, TNFSF14, TNFSF15, TNFSF18, TNFSF4, TNFSF9, TNIP1, TNIP3, TNK1, TNPO2, TOLLIP, TOP1, TP53, TP53BP2, TP53INP1, TP63, TP73, TPO, TPSD1, TPSG1, TPST1, TRA, TRADD, TRAF1, TRAF2, TRAF3, TRAF3IP2, TRAF5, TRAF6, TRAFD1, TRAIP, TREM1, TREM2, TREX1, TRG, TRIM21, TRIM24, TRIM28, TRIM38, TRIM63, TRIM8, TRIP12, TRPA1, TRPC4AP, TRPM2, TRPV1, TRPV4, TSC1, TSC22D1, TSC22D3, TSLP, TSPO, TSSK3, TWIST1, TXN, TXNDC2, TYK2, TYMP, TYMS, TYRO3, TYROBP, UBA7, UBB, UBD, UBE2I, UBE2J1, UBE2L6, UBE3A, UCHL1, UCN, UCP1, UCP2, UFD1, ULBP1, ULBP2, UMOD, UNC5B, UNC93B1, UPF2, URI1, USF1, USF2, USP18, USP20, USP25, USP36, USP7, VASP, VAV1, VCAN, VCL, VCP, VDR, VEGFA, VEZF1, VHL, VIP, VIPAS39, VIPR1, VTCN1, VTN, WAS, WDTC1, WLS, WNT1, WNT3, WNT3A, WNT5A, WNT5B, WNT7B, WRN, WT1, WWOX, WWTR1, XBP1, XCL1, XDH, XIAP, XPA, XRN2, YAP1, YARS1, YBX1, YBX3, YES1, YY1, YY2, ZBP1, ZBTB14, ZBTB16, ZBTB17, ZBTB48, ZBTB7B, ZC3H12A, ZC3H14, ZC3HAV1, ZEB2, ZFP36, ZFP36L1, ZFP64, ZFPM1, ZMIZ1, ZMPSTE24, ZMYND10, ZNF106, ZNF148, ZNF184, ZNF217, ZNF300, ZNF382, ZNF384, ZNF423, ZNF496, ZNF580, ZUP1

Column: Table_3.xlsx-TotalBloodRNA_Upstram_Upreg_Pt-Upstream_Regulator
Genes (135): ABRA, ADAMTS12, ADORA3, AK1, AKNA, ANKRD42, AP2M1, ARNT, CCNK, CCR4, CD40LG, CHD3, CIAO1, CIAO2B, CIITA, CNOT7, CRADD, CRP, CRX, CST5, CXCR1, DNM2, DRAP1, EBI3, EIF2AK2, EIF3M, EIF4E, EMX2, FOXO1, GALP, GAPDH, GNAI3, GNRH2, GPR17, GPX4, HEY1, HEY2, HEYL, HMGB2, HNF4A, HRG, HSPB2, HTATIP2, IBSP, IFNA2, IFNAR2, IFNL1, IKBKG, IL10RA, IL18RAP, IL27, IL2RG, IL3, IL37, IL4, INSR, IRF1, IRF7, ISG15, ITGB3, KAT5, KDM5A, KLF3, LARP1, LPXN, MAP4K4, MAPT, MBD2, MC2R, MED28, MITF, MLST8, MMS19, MYCN, MYH11, NKX2-3, NME1, NUBPL, OMA1, PARP9, PAX5, PAX9, PF4, PITX2, PLAA, PLN, POLG, POU2AF1, POU2F1, POU2F2, PPARGC1A, PPARGC1B, PRL, PRMT1, PROC, PSMB8, PSMB9, PTGES, PTPN6, RB1, RICTOR, RNASEH2A, RPS19, RPSA, RRP1B, SCAP, SEMA4D, SHARPIN, SIX5, SLC2A5, SMARCC1, SMARCC2, SP3, SPN, SPP1, SPRY4, SREBF1, SREBF2, STAT1, STAT2, STK17A, STUB1, TLE6, TNFSF13B, TPSG1, TRAP1, TRIM24, TSC2, UCP1, USP18, VCL, VIPAS39, ZBED1, ZFHX3, ZMYND10
